Paper: PMC9360479
Gene lists read by software from the paper's tables and supplementary files (Rummagene). Names were converted to human gene symbols, whatever the organism studied; row order is not kept.

Column: Table_6.xlsx-Annotation-MyList
Caption: healthy, controls, identifying 316 functional categories with a log (q value) < -2 ( **Supplementary Table 6**)  Metascape Functional Analysis of Trm2 Psoriasis DEGs  Click here for additional data file
Genes (640): APBB1IP, WDR7, ABLIM1, TAB2, OPA1, IP6K2, ADGRG5, COA6, RFK, DAPK2, TSHZ2, CCDC50, NAB1, MAST3, GATAD1, HLTF, RDX, METTL14, TRIP11, UFL1, LDAH, MPHOSPH9, SWI5, ODC1, WASHC5, MBTD1, GNGT2, NAXD, RBM12B, UEVLD, ZC3H7A, MYB, LYST, DOCK2, CHN1, ZCRB1, NSMCE2, DNAJC15, CEP250, HMGXB3, MYO18A, ATAD5, ZFAND5, TYW3, PLEKHA3, UBE2R2, DAAM1, MAST4, SUPT6H, SENP1, ARL4C, ACP5, SMARCE1, LRP5, TP53INP1, TYW5, CHEK1, MMUT, PIGX, LYRM2, IRAG2, FAF2, PRPF40A, IL26, TFDP2, BPTF, ZDHHC21, NUP98, RIOK3, DHRS4, TSPAN5, ZC3H13, MXD4, CCDC34, HDIP1, ITGAL, ZZEF1, EFR3A, MFSD6, SP140, RAD23B, YPEL2, STX18, ECT2, MREG, NLRC3, MCPH1, SGMS1, LRP12, NQO1, TRAF3IP3, CHD3, RNF214, CDYL2, PSPC1, CPSF6, GTF3C1, HADHA, MPRIP, CASP3, LRRC28, FANCI, LSM11, SPOPL, GSTZ1, RRM2B, PSD, H4C8, ZBTB37, STK38, ANKRD17, DLG3, NCBP3, LARP7, TNIK, SGO2, ARRDC2, STK39, TMED8, ADAT2, CD2, MAN1A2, FDXR, H1-2, PDZD11, TPX2, RSPH3, CTSS, LDB1, TMCO4, SECISBP2L, UVRAG, LAYN, AAK1, MED18, MAPK9, CNOT6, EXOC1, SKA2, WBP4, SLC25A20, CXCL13, SCRN3, TECPR1, ATG14, KDM2A, AP3M1, CD84, PPP4R2, CCDC28A, GPAT4, FAM8A1, EFHD2, NIN, SLC35E3, ASCC3, LANCL1, EZH2, GALNT2, ZC2HC1A, CSGALNACT2, SPDL1, RPAP2, ZMIZ1, VPS41, CDK5RAP2, WNK1, MICAL2, ZDBF2, SLA2, SLC30A9, RNF20, FAM53B, TDRD3, ARL3, PDGFA, NSF, RIF1, PTPRJ, SEM1, CEP350, ENOX2, LBR, PPIP5K2, FXR1, UBR2, DSN1, ZBED8L, GPATCH2, HELLS, PCNT, MGAT4A, RAD21, KMT5A, TRANK1, ATP10D, ZNRF1, H2AC6, DCP2, ACSL4, PAXBP1, C3orf38, CENPK, ASPM, YARS1, IKZF4, ABHD8, SOCS4, DNPH1, BRWD1, SPPL2B, PHF21A, SYT11, AGO4, CTCF, SLC2A8, SLC5A3, XPO1, RDH10, COPS2, TMEM156, TCEA1, LAG3, RNASEH2B, JKAMP, COQ5, CMIP, IFNG, PTMS, PTPRA, LONP2, DCP1B, BRD7, CKAP2, GOLIM4, CLIP1, CEP152, PTPN22, LRRN3, GBP2, PCED1B, TAOK3, CDKN3, ANKRD13C, SLC4A1AP, FSD1, OTULIN, NCAPD3, PTPN4, RAP2A, ZBTB44, CHCHD5, MARK2, FBXO9, ATRX, REST, LY6G5C, SRD5A3, KRIT1, ENTPD1, BCAT1, CBLB, ST8SIA4, MKI67, MFAP1, TRAF3, CUL5, FUCA2, CACYBP, FAM111A, ABI3, PXK, CTSH, GK, RAB27A, USP48, CEBPA, CCDC14, PPP1R12A, ATAD2, KIF11, TUT7, DENND3, ITGAE, STAT1, ATAD2B, TANK, MRPL10, CTLA4, KCTD7, EVC2, CPPED1, CAMKK2, SAMD9L, KIAA0753, MTMR12, ADA, P2RX4, SH3KBP1, TMX3, IMPACT, ARHGEF12, FUCA1, IL17F, MTX3, CKAP5, GAS2L1, ARV1, NSD3, CASP4, PAK2, ZMYND8, TASOR, CEP97, ZNF106, ZNF638, NPDC1, MTOR, ETV7, UBN1, SLTM, TBL1XR1, LBH, MAN1A1, KDM4A, TMEM245, CEACAM21, NDUFAF7, ZFHX3, VDR, CLCN3, RMI1, GABPB2, CD109, MED13, TXNRD1, STIM1, FERRY3, JAML, ATP6V1A, FUT8, TAF1B, BRCA2, XYLT1, KLF7, HIF1A, IQCE, PGAP2, NFE2L3, NCOA4, ALKBH3, R3HDM2, UBE2O, ZBED2, TATDN3, ORAI3, BKGD, CYTH3, CRACR2A, ARHGAP11A, GPATCH11, MYO5A, CEP44, ACAA2, ANKRD36C, PHTF2, CCR5, SSH1, STAM2, DHX29, SLC16A6, LIMA1, CD200R1, BRD8, CSNK1G3, GMCL1, TUBGCP5, MDM2, TAF2, CSNK1G2, ANKS1B, TLK2, TK2, ITPR1, TOP2A, H1-5, ELP3, PPP1CC, RFX7, KLHL5, TSC22D1, HLA-DMA, SH3BGRL, TSC1, KMT2A, ZFR, H1-4, SRBD1, GTPBP8, FLVCR2, FBXO5, SPEF2, CENPE, E2F3, SLC1A4, TMEM161B, GBP1, CENPH, MARF1, ATF7IP, PDE4DIP, CDCA7, DDX17, HP1BP3, SH3PXD2A, MGME1, IL12RB1, STAMBP, LRRC8D, BLTP3B, GALNT1, EXOSC9, OPTN, SORD, XPC, AURKA, MTMR2, GLCCI1, NAP1L4, SMARCA5, PYCARD, CPM, NPEPPS, ZNF85, CRADD, SAMD9, CD82, C12orf75, PARG, SP140L, NCAPH, ACSF3, HDGFL2, P2RX5, BLM, TRAPPC11, FAHD2A, VCF1, TRIM23, ZC3H12D, TPP2, CARS1, ERCC4, KLHL42, CSAD, GZMA, NPTN, SRGAP2, B4GALT1, RNPC3, CDV3, GPALPP1, RRM1, BRCA1, MCF2L2, F2R, WDR59, CENPF, CD3G, TTC7A, SNX19, BTN2A2, MYL6B, GBP5, GMNN, TANC2, XRN1, SNX18, RXYLT1, HAVCR2, PDE3B, KIAA0319L, NIPSNAP3A, RUNX1, TSPAN14, KCTD18, FAH, PSME3IP1, TACC1, RORA, LIMS1, BUB1B, SMC6, HOOK3, DYRK1B, C21orf58, NBR1, RABGAP1L, PARP15, COG4, TMEM107, KLHL2, GSPT1, FAM107B, SNW1, ETFDH, PTEN, SAXO6, SLC4A7, PTRHD1, SLC27A2, ADGRG1, AHI1, PPP6R2, UTRN, CTBS, BICDL1, INTS8, PCM1, BTN3A3, JUN, NEK1, EIF2AK4, STAG2, SLFN12, CPSF2, TMEM140, TMIGD2, DHFR, H1-10, WDR11, RB1CC1, SYNE1, TRPS1, CLPX, SOX4, PYHIN1, STK38L, MAP3K4, GRAMD2B, ARL6IP5, QTMAN, H2BC15, ERCC1, CENPU, APPL2, CLIC3, GTF3C3, RFFL, TEFM, ITGA1, LDLRAD4, MRM2, METTL8, SFT2D2, ZBED4, DZIP3, TCP11L2, MSC, ZEB2, CBX4, TRIM59, PKD2, BMAL1, PTPN13, VPS13C, GIGYF2, MNAT1, RALGDS, NBN, ANGEL2, PSD4, OGA, AGPS, S100PBP, TMF1, FAM50B, MTNAP1, BCAS3, MIS18BP1, ZNF507, DOCK8, CILK1, WEE1, UBN2, NDUFS1, ZMYM5, CEP135, TMPO, MYO7A, DIP2A, NINJ2, UBE2K, GBP4, AHRR, SMARCAD1, FHIP2A, MYEF2, ENOSF1, SERINC3, SATB1, COMMD4, BROX, AGPAT5, RBM43, H2AC20, GSR, THUMPD2, GOLGA8A, INPP5F, TNRC18, RBPJ, CNTRL, NUDT5, NUSAP1, CCPG1, TBC1D31, CBL, UBE2H, RAP1B, HDLBP, FLCN, RAPGEF1, ACBD5, PNRC2, SUZ12, TCHP, MTIF2, RUNX2, BAZ1B, ZNF282, NUP37, CD96, CEP162, GOLGA2, USF2, RFTN1, NAA50, WASHC2C, POLD3

Column: Table_6.xlsx-Annotation-Gene_Symbol
Genes (641): SLC35E3, MAST4, TEFM, CHN1, CUL5, GATAD1, NQO1, PTPN4, BTN2A2, FBXO9, ANKS1B, SRD5A3, TMEM140, TSPAN5, MARF1, ORAI3, TPP2, PKD2, FERRY3, CSNK1G2, MAN1A1, LRRN3, TMEM245, ARHGEF12, HDGFL2, FAM107B, LIMA1, TMPO, RUNX2, COG4, LRRC8D, FLVCR2, CD82, KRIT1, CPSF2, P2RX4, TYW3, RMI1, ZBED4, UBN2, EFR3A, MCPH1, C12orf75, GBP2, DHFR, AHI1, SH3KBP1, TCEA1, FXR1, CTSH, MTNAP1, DCP2, FAM53B, TANK, ZC3H12D, NSF, ABHD8, CD96, SLTM, ZNF282, ARHGAP11A, SLFN12, PTPRA, NDUFAF7, LANCL1, ERCC4, LAYN, GK, MDM2, ARRDC2, GALNT2, GAS2L1, TNIK, MIS18BP1, KDM4A, TMEM156, CD84, ZZEF1, TNRC18, STK39, KLHL2, AAK1, CENPE, WASHC2C, ETFDH, BMAL1, STK38, GBP5, GOLIM4, SH3BGRL, PDE3B, PPP1CC, HAVCR2, IRAG2, CRADD, ZMYND8, PAXBP1, NEK1, RFTN1, VPS13C, CPSF6, FSD1, RBPJ, CHCHD5, JKAMP, PAK2, SLC2A8, CHD3, SMARCE1, SP140, ENOX2, SPPL2B, CENPF, NUSAP1, TANC2, APBB1IP, SLA2, CLPX, PPP6R2, LRP12, TSHZ2, NCBP3, F2R, ADAT2, LYST, TRAF3IP3, NINJ2, TUT7, ZC3H13, ELP3, FAF2, PTPRJ, RUNX1, YPEL2, HELLS, ZBED2, CTLA4, SOX4, ITGA1, DSN1, RDX, TUBGCP5, CTSS, SMARCA5, LBR, METTL8, MKI67, ARL6IP5, CENPU, PARP15, BAZ1B, SORD, PPP4R2, BUB1B, KCTD18, H1-4, B4GALT1, CSNK1G3, CCDC28A, FLCN, TYW5, TOP2A, OPTN, RB1CC1, XYLT1, NCAPD3, BTN3A3, H2AC6, HMGXB3, MYO5A, XPO1, RPAP2, LY6G5C, CEP152, STAM2, UEVLD, PPP1R12A, AGPAT5, PLEKHA3, H2BC15, FANCI, TMCO4, TAOK3, NPDC1, MFAP1, IL17F, CXCL13, NSD3, LBH, HDIP1, TCP11L2, DHX29, DDX17, NUP37, E2F3, SUZ12, ZBTB44, PSD, YARS1, DAAM1, UTRN, ZNF85, NBN, TSC1, RAB27A, RBM43, TASOR, MTX3, CCPG1, CBL, NAB1, GSPT1, SKA2, MSC, TAF2, SLC30A9, IL26, MGME1, SLC1A4, ADGRG1, RRM1, CD2, RABGAP1L, DOCK2, BRCA1, STAG2, MAPK9, VCF1, IQCE, SAMD9L, TRANK1, LARP7, MARK2, RSPH3, FAM111A, GBP4, SLC27A2, CRACR2A, AP3M1, ZDHHC21, RRM2B, BCAS3, NPTN, CCR5, EZH2, CNOT6, WNK1, SLC4A1AP, CCDC34, WDR7, ABLIM1, LDAH, RORA, UBN1, SNX18, DZIP3, LIMS1, DLG3, GRAMD2B, ZBTB37, ITGAL, RNPC3, SGMS1, PCM1, FAM8A1, IFNG, MNAT1, CARS1, SUPT6H, ECT2, NPEPPS, CLCN3, H2BC5, SGO2, STAT1, STIM1, ATG14, ZNF507, PYHIN1, ZCRB1, KCTD7, KIAA0753, NAXD, TRAPPC11, ADA, SP140L, LYRM2, PDZD11, NUP98, ENOSF1, MAP3K4, FHIP2A, CMIP, ANGEL2, GOLGA2, MAN1A2, MPHOSPH9, SWI5, MTMR2, ADGRG5, LSM11, TLK2, PYCARD, RDH10, ZNRF1, MYB, IMPACT, TXNRD1, COQ5, RFX7, R3HDM2, CEP97, FBXO5, BLM, POLD3, GPATCH2, PSPC1, TAF1B, SSH1, KMT2A, MRPL10, ATP6V1A, MED18, KLF7, CNTRL, ST8SIA4, GOLGA8A, NIPSNAP3A, TBL1XR1, JAML, HDLBP, CKAP2, TECPR1, PRPF40A, SCRN3, MTIF2, MTMR12, ZDBF2, PDE4DIP, PHF21A, IKZF4, CENPH, ATAD2B, UFL1, FDXR, ACBD5, CDCA7, RAD21, MYO18A, GALNT1, TRIP11, PTEN, GMCL1, PTMS, METTL14, TDRD3, PIGX, NSMCE2, TSPAN14, UBE2K, GTPBP8, TRPS1, TPX2, CEBPA, NLRC3, COA6, OPA1, AGPS, KMT5A, MPRIP, MICAL2, CDYL2, ANKRD36C, ATAD5, ERCC1, SENP1, BRD7, RFK, BRWD1, STK38L, CYTH3, RAD23B, TK2, PTPN22, CKAP5, CACYBP, AHRR, ZNF106, FUCA1, CEP44, VDR, XRN1, HLA-DMA, H1-10, ZMIZ1, TFDP2, ATAD2, TSC22D1, REST, CTCF, BLTP3B, CDV3, NUDT5, TRAF3, ZFAND5, RAP2A, SPDL1, H1-5, ATRX, LDB1, TMED8, ASCC3, COMMD4, ZFR, MYO7A, BROX, GLCCI1, NCAPH, USF2, PXK, TRIM59, BICDL1, SRBD1, TBC1D31, NAP1L4, SYNE1, SLC5A3, XPC, EVC2, CCDC14, ANKRD17, OGA, DNPH1, MYEF2, UBE2R2, ETV7, WASHC5, P2RX5, SYT11, TATDN3, H4C8, CASP4, CHEK1, CDK5RAP2, PDGFA, ARL4C, DENND3, GPAT4, MFSD6, PTRHD1, RIOK3, MMUT, CPM, TRIM23, ZFHX3, TMF1, C21orf58, SAMD9, S100PBP, SNW1, PSME3IP1, OTULIN, CEP250, RIF1, CD200R1, SOCS4, ZBED8L, GABPB2, NDUFS1, GMNN, CEP350, FUCA2, HP1BP3, CLIC3, EIF2AK4, PCED1B, PGAP2, ACSL4, GTF3C3, MREG, KLHL5, ASPM, WDR11, GZMA, DCP1B, EXOC1, LRP5, ODC1, CSGALNACT2, TMIGD2, UBR2, NBR1, TAB2, DOCK8, FAH, NAA50, MCF2L2, GPATCH11, CLIP1, ARL3, BKGD, SLC16A6, DHRS4, WBP4, PHTF2, CEP135, ACP5, PPIP5K2, CEACAM21, TMX3, ZC2HC1A, IL12RB1, ZNF638, CBX4, SMC6, GTF3C1, CD109, USP48, RBM12B, INPP5F, ABI3, PARG, THUMPD2, CD3G, RNF214, SPOPL, GNGT2, RFFL, UBE2H, RNF20, SH3PXD2A, SMARCAD1, RXYLT1, QTMAN, PNRC2, MXD4, SATB1, SLC25A20, CILK1, DIP2A, FAHD2A, SECISBP2L, KIAA0319L, INTS8, MTOR, MBTD1, LRRC28, GSTZ1, BPTF, ACSF3, BCAT1, H1-2, COPS2, ATP10D, UBE2O, SLC4A7, RNASEH2B, AURKA, ARV1, CAMKK2, SRGAP2, DAPK2, NCOA4, MGAT4A, PSD4, VPS41, FUT8, STAMBP, PTPN13, HOOK3, SNX19, HIF1A, TTC7A, STX18, NIN, CPPED1, RAP1B, SPEF2, SFT2D2, LONP2, UVRAG, TMEM107, LDLRAD4, AGO4, SEM1, TMEM161B, RAPGEF1, ZMYM5, CEP162, CCDC50, CBLB, BRCA2, CTBS, GPALPP1, JUN, PCNT, IP6K2, MAST3, HADHA, GBP1, APPL2, C3orf38, ZC3H7A, CASP3, KLHL42, FAM50B, ANKRD13C, HLTF, CSAD, CENPK, EFHD2, DYRK1B, KDM2A, ACAA2, MRM2, TCHP, KIF11, RALGDS, ZEB2, ALKBH3, TP53INP1, LAG3, CDKN3, WEE1, H2AC20, EXOSC9, ATF7IP, ITGAE, ITPR1, WDR59, NFE2L3, DNAJC15, SERINC3, ENTPD1, MYL6B, BRD8, MED13, GIGYF2, GSR, SAXO6, TACC1

Column: Table_3.xlsx-0_05-gene
Caption: that distinguished psoriasis from healthy controls at a p value of < 0.05 ( **Supplementary Table 3**)  Trm2 Pseudo-bulk DEGs Normal Controls vs. Psoriasis  Click here for additional data file
Genes (1373): SOWAHC, ADARB1, TNFSF8, AKR1B1, PLEKHA3, SLC43A3, LBR, RETREG2, NCF1, HSD17B12, ILF2, CTCF, HNRNPA0, ZBTB18, IL10RA, SFXN1, SART1, GORASP2, SH3KBP1, TSC1, AGPS, CHST12, SNRPD2, CDKN1A, MAP3K4, TCEA1, CD84, DUSP5, KLHL42, FSCN1, DUSP2, KCTD18, P2RX4, HELZ2, LYRM2, FN3KRP, INTS8, CUL5, SAYSD1, GBP5, GADD45B, ARID5B, ODC1, PIGX, GADD45GIP1, MTX3, BTG2, CXCL1, ATP10D, TUT7, TLNRD1, DUSP14, MMP25, NBEAL2, GPAT4, ZNF106, ZNF219, CD69, NCAPD3, CTDP1, CSNK1G3, LGALS1, KLF6, AUP1, RSBN1, STX3, STX11, ZCRB1, ENO1, CDK4, HNRNPH2, FOS, LDAH, TMEM38B, NPDC1, TNIP2, PSMB3, SCML4, FUS, ALCAM, MARF1, AQP3, ITPRIPL1, FASTKD4, GPATCH11, NOL4L, DNAJB11, C1orf162, SRP19, TIMM8A, SEC61G, CMSS1, TMEM245, OTULIN, ETFDH, GRAMD2B, BPTF, IFI6, TXN, CBLB, ADAM15, HPS6, RTKN2, WEE1, WDR37, PFKFB3, DDX39A, VPS41, TSPAN5, RABGGTB, EEF2, ZNF638, XRCC6, RRS1, DDX21, MRPL12, C6orf47, GSTK1, COA6, COL6A2, ABI3, STK38, GPR82, PLXNA3, CXCL5, EXOSC5, APMAP, RPS20, DPM1, STAG2, CENPT, STX4, ENTPD6, NCAPH2, RBM12B, PLP2, SDHB, MFSD6, RPL4, KLF3, CBX4, ARHGAP5, NBN, ZBTB44, UTRN, NOLC1, C21orf58, UBN2, LAG3, BAG3, FGFRL1, TK2, SEM1, ACBD5, AGPAT5, ARF4, NANS, SYPL1, B3GAT2, SRGN, IMPDH1, ACAP1, PAK2, SDF2L1, REST, ZMIZ1, RNF2, MGST3, BKGD, AHI1, GTPBP8, RBM4, SBF2, EEF1D, MAT2A, NSMCE2, BTF3L4, CDCA7, SGK1, H1-5, IL2RB, AKTIP, ATAD5, MCPH1, DDX18, CRACR2A, ALDOA, DZIP3, IER3, KDM2A, RAB27A, ACP5, OAT, CYSTM1, APPL2, ISG15, SWAP70, CCND2, MGME1, CLCN3, MRPL24, ADAM8, RPL23A, ZBED4, BTN2A2, MTHFD2, TAF1B, TFDP2, LONRF2, BCAT1, CFL1, STAMBP, CEACAM21, ZFP36, RPL31, ATAD2B, FHIP2A, BRCA1, PAICS, PKD2, IFNG, GPAT3, COQ5, PTGER4, BNIP3, METTL9, TEFM, HDAC9, CNOT6, NDUFB9, NUP160, FLOT1, CMIP, ICAM2, CARD19, GMCL1, TRAF3IP3, CASP4, FUT8, SMYD2, CHD7, SRD5A3, ANKRD17, GCDH, ENO2, GABPB2, GMPPB, HOOK3, XYLT1, CILK1, ECT2, PER1, IFITM1, RASD1, ITPR1, NAA10, PNMA1, MRPS26, SLC5A3, TRIP11, SRM, ZNF90, KRIT1, COPS2, FXR1, LRRC59, SLCO4A1, PTPN13, NFE2L3, PRXL2C, SRBD1, DAPK2, FXYD1, LIMS1, PCM1, BIRC3, COQ10A, TPST2, JUN, PRPF40A, TAGLN2, TP53INP1, RAP1B, TSPYL2, E2F4, TSHZ2, PIH1D1, CCPG1, G0S2, CLIC3, CPSF2, IL4I1, PDCL3, CSKMT, TPI1, DOCK2, UGP2, CENPF, CRIP2, DARS1, CHCHD5, PLPP2, CCDC28A, NPEPPS, ATP6AP2, PYHIN1, ZBTB37, SLC7A1, ZNF677, NOC4L, CBL, SLC44A1, VCPKMT, GPR55, SAMD9L, SYNE1, SLC25A20, SERTAD3, H3-3B, TUBA4A, MAGED2, SAXO6, CHEK1, CCDC50, ZNF331, LSM4, PSD, EIF4A1, ANKS1B, NAGPA, WDR7, TTC19, MT-CYB, B4GALT1, CD2, CNPY3, ARHGEF12, YARS1, UBE2O, FCMR, RGS2, STOM, FLVCR2, FICD, ADIPOR1, EZH2, RNF125, GLB1, RBM15B, UBE2H, TIMCC, ACD, GBE1, CD53, EHD1, RGCC, GBP2, PPP4R2, PRR13, RPS3, CLPX, CEP97, MRPL1, MORC4, GUK1, WDR59, MXD4, SCRN3, PIM2, CRIM1, SPTSSA, DAP, MRPL17, AK6, GATA3, SOCS1, BCAP31, FBXO5, GOLGA8A, NGDN, RCAN3, PPP1R12A, TYW5, NSFL1C, SKA2, XAB2, GLRX, LRP10, ADAT2, WBP4, FAM43A, RPL8, SH2D3A, CNTRL, RALGDS, LEF1, LY6E, PTPRJ, PRDX2, MGST2, ALKBH5, TRAF3, TIAM1, MATK, PCNP, SDHD, KIF11, LAPTM4B, CLK1, PPP1R3B, GAB2, IMP4, MRPS18A, SP140L, MDM2, GOLIM4, NXT1, EMP3, MEA1, NOP56, TANC2, BLOC1S2, WDR46, ANKRD13C, TMEM70, TATDN3, PCED1B, PRKD2, IRAG2, SAMD9, ZEB2, ZMYND8, PDE4A, TMED2, HADHA, IGSF8, NFKBIA, FBLN5, RNF20, IL32, GLIPR1, SLC7A5, RRM1, MTNAP1, CAMKK2, MAST4, FXYD5, CCND3, KIAA0825, HLTF, RNF130, MBTD1, GOLPH3L, GNL1, PDGFA, CYSLTR1, ADSL, PTPN4, LRRC8D, GRK5, TRIM47, SWI5, RAD21, CENPE, CSRNP1, HSF1, MT-ND4, VAMP8, BAG1, SH3BGRL, UBE2R2, ZFAND5, ID2, C1QBP, ARRDC2, GLCCI1, CYB5A, EXOSC9, AAMP, VAT1, MAPK1IP1L, SLC2A3, ITPK1, NAP1L4, STAT3, SRSF7, CKB, JMJD6, NINJ2, H1-10, CCR4, BEX2, MCF2L2, CIAO2B, CD109, NAXD, ZNF324, TMEM147, CAMTA1, TMF1, RMI1, GIMAP6, CKAP5, WDR74, RDX, SNRPE, FBL, PTEN, SPPL2B, CCNG1, RPL13A, SGMS1, NBEAL1, ITGAE, ZMYM5, CDC26, TCHP, PPP6R2, RUNX2, APBB1IP, RPS4X, ATAD2, NCLN, ACVR2A, FOSL2, COG4, BICDL1, OPA1, DEGS1, USP48, PSME3, THAP7, PTMA, CTSS, ETV7, DLG3, GNA15, ABLIM1, POLD3, CARS1, ARHGAP11A, KMT5A, MTOR, PPIP5K2, LYST, GMNN, HLA-B, MYO6, PPIL1, PEA15, TNIK, ERG28, ZNF250, SOCS3, IL17F, CENPU, TEX30, GBP1, PTP4A1, PTPRA, LAPTM4A, INPP4B, BRD7, MANF, TLK2, HEXIM1, MX2, CASP3, ERCC1, FBLN7, LDB1, ZNRF1, ITPKB, IL12RB1, CCT7, SRGAP2, RPS5, RPL38, SLC16A6, CREB3, TMCO4, MGAT2, POLE4, COMMD4, RHOH, PUS1, MED11, NDUFS1, RPS27, RANBP1, PIM1, ANKRD37, ELP3, CDKN3, SURF4, PTRHD1, PRNP, ZNF48, BTG1, CDK2, H2AC20, RPL3, GNAQ, SUPT6H, FAM241A, P2RX5, PIGH, DHFR, SLC39A8, S100A11, DSN1, EEF1A1, MRTO4, FUCA2, SPEF2, ALKBH3, ACTR1A, CKLF, RBPJ, BRCA2, NCBP3, CTLA4, IL6R, TBC1D31, ADA, RGS14, SP140, TMEM140, HNRNPDL, TXNRD1, GTPBP6, SMIM14, TUBGCP5, SMARCE1, CPM, SMC6, TAF2, IL26, PATJ, RABAC1, SELENOK, CPSF6, LIX1L, ABHD8, SLA2, SGK3, LY6G5C, ATG16L2, TMEM126B, DCP2, RPL34, ATAD3B, PLAC8, YRDC, MPRIP, PDZD11, RBM43, PGD, HMGXB3, KIAA0319L, ZBTB20, CEP152, ERCC4, KCNA3, VPS13C, CLU, XPO1, MPZL2, CAMK1D, ETV6, ST8SIA4, GFOD1, DOCK8, N4BP2L1, DCXR, CHN1, FAF2, GK, HDHD5, ARHGDIA, MRM2, SND1, BCAS3, TNRC18, C1orf35, PLEKHG2, PREB, HSPA8, RASSF7, COLGALT1, RPRD1A, CXCL8, SMARCA5, LIMA1, BRD8, PSD4, TUBA1B, SDCBP, RNF24, DHX29, RRP9, NCR3, ARF6, SLC35E3, LRP12, ZC3H13, MYL6B, ATG14, MRPL9, CSAD, HSPE1, FKBP11, SLC16A7, IDI1, CYTH2, ADO, ENOSF1, SLC16A10, CDKN1C, IRF7, CPPED1, COX20, IP6K2, ACSL4, PGK1, DNPH1, FAHD2A, TASOR, AP3M1, ASNS, TPP2, MYLIP, CDV3, DCTN6, CACYBP, MKI67, ZNF282, BLM, RING1, SLC35A4, GOLGA2, ZZEF1, NAGK, HDLBP, RNPC3, BAG6, RAD23A, FLT3LG, CEP250, VDR, PNRC2, SNRPA, MBOAT7, ATP1B3, CLIP1, ATP6V1A, MREG, PARP15, GTF3C1, RNF214, RFX7, H2AC6, ENOPH1, STAT1, H2BC15, CDYL2, CAPG, RPL27, TENT5C, SNX3, ZNF507, KAT8, MSRA, EFR3A, NQO1, RBM14, SMARCAD1, SUZ12, MPZL1, ITGAL, AMPD2, XRN1, TRPS1, CEBPA, SNX18, SSR4, ATP1A1, NOP16, ATRX, MAPK9, ENOX2, DMAC2, MYB, NCOA4, ADGRG5, RSAD1, C12orf75, COXFA4L3, AHCY, ATP1B1, CREG1, INTS5, SLFN12, LONP2, FXYD7, METTL14, PPP1CB, PRPS1, PTK2B, JAML, STX18, TSC22D1, STK38L, SNW1, FUCA1, UAP1, UBN1, MTIF2, DHRS1, TMPO, KARS1, RPL35, OTUD1, CD3G, CHD3, CKAP2, FAM50B, C3orf38, OTUD7A, CCR5, USF2, NDFIP2, ZC3H8, KLHL5, NPM3, ZBTB16, ZC3H7A, VCF1, STIM1, ZSCAN18, NSD3, BROX, SNRPA1, TOMM40, MKNK1, PSPC1, MYO18A, SRSF2, MT-ND2, SLC30A9, PRR7, RIF1, SH3YL1, RPLP2, HLA-DRA, GAS2L1, ZNG1B, CD151, CEP350, DHRS7, TMED10, BRWD1, NSG1, MYEF2, SLC25A38, EIF1AX, BUB1B, MNAT1, TRAP1, TSPAN14, NCAPH, TBL1XR1, RPAP2, LBH, LSR, UBE2D4, FGFR1, PHB1, PDLIM5, ELAPOR1, ATG101, EVC2, NAB1, RAC3, GZMA, AARS1, SOCS4, SLC25A19, MGAT4A, TRANK1, OPTN, IVNS1ABP, GPR183, BET1L, GLIPR2, GNGT2, NOSIP, LRRC28, SORD, SLC2A8, MARK2, LRRN3, MICAL2, MTMR12, GALNT2, RNF126, ANXA1, H1-4, RRM2B, HIF1A, DDX17, RPS25, CD83, TMBIM1, MPHOSPH9, MVP, BTN3A3, GIGYF2, KDM4A, FAM131A, GPATCH2, VAPA, PABPC4, IQCE, BLTP3B, LDLRAD4, MMUT, H1-2, CHMP1B, NR2C2AP, GSR, YDJC, MAN1A1, OGA, GRAMD4, RPS17, ZDHHC21, LANCL1, RB1CC1, METTL8, PABPC1, CHPF2, THEM6, WASHC5, CHDH, IMPACT, ABL2, RORA, PCNT, TANK, SYT11, TUBB2A, MAN1A2, PLK3, H4C8, SUPV3L1, TWIST1, CD99, LAYN, MYO7A, SVIL, GATAD1, STAM2, SLC27A2, WASHC2C, PPIH, TCEAL3, HDIP1, TCF7, CYTH3, CXCR4, GSPT1, FADS3, DDX28, RCC1, FDXR, TPD52, YPEL2, CSNK1G2, XPC, RHOC, ACAA2, BCL6, NDUFAF4, MARCKSL1, IDO1, ZNG1E, TMED8, PLEKHA1, SHFL, SFT2D2, AP3S1, ASL, E2F3, RSU1, CENPH, SLC4A1AP, DDIT4, CCL22, ARL4C, ASPH, SLC4A7, DNAJC9, RAN, ZC2HC1A, ID3, PHTF2, NEK1, CPSF1, HPRT1, SLC25A37, UVRAG, ATF7IP, RPL36AL, PARG, RFK, NDUFB6, MOAP1, DYRK1B, HP1BP3, PXK, PTTG1IP, SURF2, MIS18BP1, KCTD7, IFNGR1, CD59, CEP162, SC5D, SEC23B, YBX1, RPS18, RPS16, UFL1, FBXO9, HELLS, STK39, DAD1, RASGRP2, RHBDD2, ORAI3, FAM53B, PFDN6, CTBS, HLA-DMA, TOP2A, CMTM8, MAP2K1, TMEM150A, PHF21A, GTF3C3, ITGA1, SNAI3, ARPC5L, RUNX1, RAPGEF1, FAM107B, RFTN1, IL1B, TOP1MT, CSGALNACT2, TRMT1, UBE2F, MYDGF, EVA1C, NDRG1, MSC, ZNF85, TMIGD2, UTP4, NSMF, CBFB, KLF7, THUMPD2, TPX2, PDK1, SLC16A3, ITM2C, IFITM3, PEF1, MYL6, NFKBID, METTL26, TMEM109, FSD1, RDH14, HAVCR2, CCDC14, SPOPL, PCSK1N, ELMO2, S100PBP, DAAM1, CD320, PFDN5, PTPN22, MCRIP2, TRMT112, TCP11L2, ENTPD1, TECPR1, TMX3, FKBP4, RNASEH2B, MYC, MAGOH, GPALPP1, NHP2, CDK5RAP2, RNF5, GRPEL1, MFAP1, TRAM1, SAT1, RAD23B, ADGRG1, MTMR2, NPC2, EIF1AD, MT-ND5, AAK1, JKAMP, SFMBT1, TINF2, TMED9, NUP37, GBP4, CTSH, SENP1, P4HB, SLC25A4, NUP93, NSF, SOX4, CHPT1, GALNT1, RSPH3, CD200R1, SNX19, TAOK3, GCA, UEVLD, RPL7, HOOK2, PRKCI, CRYBG1, PSME3IP1, DYNLT3, R3HDM2, PDE3B, COMTD1, SF3B4, ARF1, RFFL, PGAP2, FLCN, AGO4, MRPL52, ZFR, JUNB, FAM111A, PRKCD, RPL21, ARL3, TDRD3, TYW3, XBP1, CMTM7, SELENOF, MYO5A, DIP2A, ANKRD36C, SDR39U1, TRAPPC11, NAA50, KIAA0753, SPATA2L, PAXBP1, PPP1R11, CXCL3, ARID5A, SGO2, MRNIP, PTBP1, LRP5, RDH10, ZDBF2, CYP2R1, CSNK1D, DCP1B, RIOK3, ISG20, CEP44, RAPGEF6, MIF, ETS2, RXYLT1, UBE2K, UBR2, ZBED2, EIF2AK4, MED18, SEC61A1, ADTRP, MT-CO1, MT-ND1, PQBP1, TUBB4B, CD9, TPRA1, SLTM, MED13, FAH, CAPZA2, CD82, EFHD2, PPP1R9B, SH3PXD2A, POLR2H, TUBB, GSTZ1, TP53I11, PI4KA, PHF11, GDPD5, PIK3AP1, AK4, EIF4A2, BMAL1, LMNA, NR1H2, AHRR, SOD2, ARL6IP5, LSM11, SPINT2, MT-ND3, NOP53, LONP1, TRABD2A, CRTAP, RPL32, PLAUR, EMG1, LARP7, DENND3, NPTN, CEP135, PDE4B, S100A10, AK2, INPP5F, USP53, IFRD1, RAP2A, R3HDM4, RPL27A, TMEM170A, ATP13A2, SERINC3, CALM2, PFDN2, RAB11FIP5, RPS6, GNL3, SMIM12, CREM, NUP98, RPL6, SATB1, MYL12A, PYCR2, IMPDH2, SSH1, DNAJB9, RPUSD4, RABGAP1L, ELL2, TMEM161B, UBA1, NLRC3, IER2, EIF4E, RBM8A, NIN, ANGEL2, TC2N, UBE2D3, SLC1A4, CRADD, DNAJC15, PFN1, TAB2, ASPM, FAM8A1, NDUFAF7, CENPK, NIPSNAP3A, FANCI, PPP1CC, IKZF4, L1CAM, FNIP2, NT5C3B, KMT2A, RASA3, ARV1, WNK1, TMEM107, HDGFL2, FAM221A, EVI2A, SESN1, GSTM3, BEX5, ZFHX3, LDLRAP1, PPAN, FERRY3, MAST3, NUS1, TNFRSF12A, SECISBP2L, CD96, TMEM63A, CCDC34, TRIM23, KLHL2, BAZ1B, WDR11, ZBED8L, PYCARD, TMEM156, ZFP36L2, MAPK13, TMSB4X, MCUB, STT3A, ACSF3, TTC7A, MRPL10, LDHA, F2R, RELA, IFRD2, POLR1C, ZNF274, QTMAN, RNH1, ASCC3, RAB9A, ZC3H12D, SPOUT1, SLF1, HSPA1B, SPDL1, DHRS4, TRIM59, DEDD2, NUSAP1, ABT1, GSN, DUSP1, RBM7, NUDT5, AURKA, EXOC1, PTMS, TACC1, NBR1, PDE4DIP, CHD9, FKBP2

Column: Table_5.xlsx-Cell___Lesion_Severity_crlation-Gene
Caption: = 1.7 x 10-2 (Bonferroni unadjusted, eight selected genes displayed in Figure 3 ; **Supplementary Table 5**)  Correlation of Gene Expressing Cells with Lesional Psoriasis Severity Scores  Click here for additional data file
Genes (16): TRAF3, CD200R1, CD82, IKZF4, CD109, IL12RB1, CD2, CXCL13, IFNG, IL17F, IL26, TRAF3IP3, CD3G, CCR5, CD84, CD96
